Gene lists read by software from the paper's tables and supplementary files (Rummagene). Names were converted to human gene symbols, whatever the organism studied; row order is not kept.

Genes (5): IL1A, IL10, IL13, IL6, CXCL8
Column: 1546-0096-6-8.nxml--Unnamed_0

Paper: PMC2430568
